Paper: PMC9771194
Source: Rummagene, which extracts columns of genes from supplementary tables. Genes are given as human symbols even where the study used another organism, and not in the table's order.

Column: medi-101-e32083.pdf-2-CYBB
Genes (8): ACSL5, CP, GCLC, MAP1LC3B, SAT1, TF, VDAC2, VDAC3

Column: medi-101-e32083.pdf-2-ACSL4
Genes (8): ACSL3, ALOX15, FTL, GCLM, MAP1LC3A, PRNP, SAT2, SLC7A11

Column: medi-101-e32083.pdf-3-Unnamed_0
Genes (8): ATG5, FTMT, PCBP1, PCBP2, SLC39A14, SLC3A2, TFRC, TP53
